Source: Rummagene, which extracts columns of genes from supplementary tables. Genes are given as human symbols even where the study used another organism, and not in the table's order.

Genes (24): PBX1 JAG1 COL4A2 LMOD1 COL4A1 DSTN PTCH1 LAMA3 CRYAB ALDH1B1 ACTG2 MFAP4 ITGA1 GNAZ MYL9 NID1 CCDC6 ACTA2 EVI2B MYH11 CDH1 GABRG2 CYFIP2 CNN1
Column: bjc2016280a.nxml--Symbol
Caption: I tumours were defined by the high expression of this cluster of 26 genes (**Table 1**)  List of genes in the cluster of 26 genes that defined the leiomyosarcoma subgroupingLMOD1MYL9MYH11ACTA2ACTG2CNN1ALDH1B1GABRG2COL4A2COL4A1NIDLAMA3PTCHCRYABEVI2BCYFIP2MFAP4CDH1JAG1CCDC6ITGA1DSTNPBX1GNAZ—

Paper: PMC5061910
